Paper: PMC5544989
Source: Rummagene, which extracts columns of genes from supplementary tables. Genes are given as human symbols even where the study used another organism, and not in the table's order.

Column: 12967_2017_Article_1264.nxml--Unnamed_0
Caption: Although 11**2**  The list of proteins significant elevated in induced sputum of asthmatic patients as compared with controls (data were showed as fold change of the controls)rA2MANXA1APOA2ELANEGPIS100A8S100A9S100A12AGTC5FGASERPINF2APOA1CHI3L1FGBHPXITIH4ORM1IL1RNPRG2B2MCTSBFN1
Genes (23): S100A12, APOA2, FGB, ELANE, GPI, HPX, APOA1, B2M, AGT, ORM1, CHI3L1, FGA, ITIH4, SERPINF2, S100A9, FN1, ANXA1, IL1RN, PRG2, S100A8, C5, CTSB, A2M
